Gene lists read by software from the paper's tables and supplementary files (Rummagene). Names were converted to human gene symbols, whatever the organism studied; row order is not kept.

Genes (25): TAS2R40 TAS2R42 TAS2R3 TAS2R9 TAS2R19 TAS2R1 TAS2R13 TAS2R4 TAS2R31 TAS2R16 TAS2R46 TAS2R45 TAS2R10 TAS2R7 TAS2R43 TAS2R14 TAS2R41 TAS2R30 TAS2R20 TAS2R60 TAS2R50 TAS2R5 TAS2R8 TAS2R38 TAS2R39
Column: fimmu-16-1714761.nxml-Table_1-Bitter_taste_receptor_subtype; fimmu-16-1714761.nxml-Table_1-GeneCards

Paper: PMC12835283
